Paper: PMC3424538
Gene lists read by software from the paper's tables and supplementary files (Rummagene). Names were converted to human gene symbols, whatever the organism studied; row order is not kept.

Column: supp_gks347_nar-00133-n-2012-File012.xls-Supplementary_Table_2-Unnamed_1
Caption: Supplementary Data
Genes (229): SNRPF, RBBP6, HNRNPC, RNF113A, RBM5, PPIL2, MFAP1, DDX17, DHX16, PRP4K, SNU13, SNRPD2, SNRNP40, SON, SRSF3, PABPC1, TFIP11, TRA2B, SMNDC1, ZNF830, PPIH, SRSF9, ZMAT3, CHERP, CDC5L, SF3B3, SNRPE, SYNCRIP, PRPF18, SRSF10, FRG1, RALY, STEEP1, PQBP1, RBM8A, DDX46, YBX3, WDR83, SF3A2, SF3A3, TXNL4A, LSM8, SNRNP25, HNRNPH1, PPIE, DHX35, ILF2, CWC22, ZMAT5, NFKBIL1, PAXBP1, SNRPB, LUC7L, PHF5A, HSPB1, IK, TCERG1, SNRNP200, RBM7, DHX9, SRSF8, BUB3, NOSIP, PRPF40A, ZCCHC8, LSM5, RBMXL2, SRSF11, SNRNP27, HNRNPR, DHX15, SRSF7, RBM15, RNPC3, USP39, NRIP2, CWC27, ZNF207, LSM2, ILF3, CASC3, SNRPD3, HNRNPA0, PRPF19, THOC2, HSPA8, SF3B1, U2AF1, CDK10, HNRNPU, SNRPC, ACIN1, THOC1, DNAJA1, SF1, HNRNPH3, HNRNPM, RNPS1, HNRNPA3, HTATSF1, FAM50A, THOC6, U2AF2, MTREX, WDR70, SLU7, PRPF6, PCBP2, THOC3, DNAJC8, GPATCH1, HNRNPH2, SRRM2, SNRPG, SNRNP35, AQR, ZC3H18, PABPN1, YBX1, ZMAT2, SF3B2, EIF4A3, PPIL1, SRRM1, ISY1, PPIG, HNRNPD, SFPQ, RBM17, FUS, TRA2A, PRPF31, LSM3, PCBP1, DHX38, BCAS2, CWC15, DDX41, PRPF4, THOC5, JUP, BUD31, PLRG1, HNRNPF, RBMX2, TTC14, RACK1, SNRPA1, RBM39, MAGOH, CPSF1, DNAJC6, RBM4, HNRNPA2B1, DDX3X, RBM25, SF3A1, RUVBL1, PUF60, DDX19B, RBMX, LSM7, CDC40, CCAR1, PRPF3, SRSF1, HNRNPK, SRSF2, CD2BP2, ZCRB1, RBM22, ELAVL1, RBM42, GPKOW, SRSF5, SNRNP70, HNRNPAB, LSM4, XAB2, SNIP1, SDE2, NCBP2, DHX8, SNRPB2, RBM10, UBL5, FRA10AC1, TIAL1, CRNKL1, KIN, EFTUD2, WBP4, YJU2B, SNRPA, SRSF4, SRRT, PPP1R8, SNRNP48, HNRNPA1, HSPA1A, BCLAF1, DDX5, SF3B4, NCBP1, DDX23, ALYREF, NCBP3, SF3B5, FAM50B, PDCD7, CTNNBL1, SAP18, ZCCHC10, TOE1, DDX42, LSM6, SNRPD1, SAP30BP, PRPF38B, SUGP1, SRSF6, PRPF8, HNRNPUL1, PRPF38A, PPP1CA, THRAP3, SMU1, BAG2, U2SURP

Column: supp_gks347_nar-00133-n-2012-File012.xls-Supplementary_Table_2-Unnamed_2
Caption: Supplementary Data
Genes (128): CDC40, RBM42, RACK1, RBM22, CWC27, SNRNP27, MTREX, ZCCHC8, YJU2B, ZRSR2, SF3B5, PCBP1, YBX3, DDX42, BCLAF1, CD2BP2, BCAS2, PPP1CA, NOSIP, FRA10AC1, THOC3, RNPC3, ILF2, SAP18, SMNDC1, FRG1, PABPC1, DHX9, U2SURP, PABPN1, WDR70, SNRPD1, CDKN1A, CHERP, PRPF40A, BUB3, MFAP1, SNRPE, THOC2, RBM39, JUP, SNRNP48, ZNF830, EIF4A3, GPKOW, SNRNP70, CACTIN, CASC3, SUGP1, SLU7, RBM7, RBM17, CCAR1, DDX3X, RBM5, SF3B4, SON, U2AF2, PHF5A, THOC6, UBL5, DDX39B, PRPF38B, TTC14, DNAJC8, DDX23, RNPS1, ILF3, THOC5, RNF113A, RBM4, TCERG1, SAP30BP, RBM10, SNRPD2, CDK10, PRPF38A, SNRPF, DDX41, SRSF9, PRPF6, LUC7L, SRSF3, SRSF2, RBBP6, PPP1R8, RBM15, NRIP2, DHX35, THRAP3, ZMAT5, SNIP1, CRNKL1, HNRNPUL1, TIA1, NCBP3, SRSF10, CPSF1, SF3B1, PPWD1, RBM8A, SNRNP35, SF3A3, WDR83, RALY, SNRPG, CDC5L, RBMX2, YBX1, PCBP2, SNRPA, ZCRB1, PPIL2, DDX19B, THOC1, FAM50B, SNRPD3, WBP4, BAG2, NFKBIL1, TFIP11, HSPA1A, ZNF207, SRRM1, SF3A2, PPIG, SNRNP40, SF3B3

Column: gks347.nxml--Protein
Genes (8): THOC5, SAP18, PPIL2, NOSIP, UBL5, RNF113A, YJU2B, RBBP6
